Paper: PMC3285677
Gene lists read by software from the paper's tables and supplementary files (Rummagene). Names were converted to human gene symbols, whatever the organism studied; row order is not kept.

Column: pone.0032262.s003.xls-K562_target_genes-Target_gene
Caption: The list of target genes in the three cell lines and their shared function shown in Figure S2 are provided in the supplemental file. (XLS)  Click here for additional data file
Genes (1035): AADACL4, ABCB8, ABHD11, ABHD17C, ABHD5, ABL1, ACAD9, ACBD6, ACOX3, ACSBG2, ACSL1, ACSS1, ACTR1B, ADA2, ADNP2, AFG2B, AGA, AGAP1, AGPAT3, AHCYL1, AHCYL2, AHDC1, AHNAK, AIFM3, AJAP1, ALS2, AMN1, ANKRD10, ANKRD40CL, ANKS1A, ANXA1, ANXA6, AOPEP, AP2B1, APTX, ARAP3, ARC, ARG2, ARHGAP15, ARHGEF10L, ARID1A, ARID1B, ARID3B, ARIH1, ARK2N, ARRB1, ARRDC2, ASB3, ASIC2, ASS1, ASTN2, ATF3, ATG5, ATP2B4, ATP5F1D, ATP5MC1, ATP5ME, ATP6V0A4, ATP6V0C, ATP6V1E2, ATP9A, ATP9B, ATXN7, AVL9, B3GALNT2, B3GAT3, B3GLCT, BABAM2, BACC1, BACH2, BANP, BBC3, BCAN, BCAR3, BCAS2, BCAT1, BCL6, BCR, BDP1, BEST1, BEST3, BHLHE40, BIRC2, BMP1, BRAF, BRD2, BRIX1, BSDC1, BTG1, BTG3, BTN2A1, BUB1, BUD31, BZW2, C11orf24, C11orf65, C12orf43, C12orf56, C17orf67, C1orf174, C1orf35, C1orf74, C2orf42, C7orf25, CA8, CACNA1E, CALML3, CAMK2D, CAPN2, CARD8, CASP9, CATSPER4, CAV2, CBFA2T3, CCDC12, CCDC124, CCDC141, CCDC148, CCDC47, CCDC61, CCDC77, CCDC8, CCDC82, CCDC86, CCL28, CCNB1IP1, CCNI, CCNL1, CCT7, CD300LB, CD34, CD58, CD70, CD9, CDADC1, CDC14B, CDC27, CDC42, CDC42BPA, CDC42EP1, CDC5L, CDH22, CDK5RAP2, CDYL, CEBPB, CENPE, CENPN, CENPW, CEP162, CEP57, CFAP58, CGB1, CGB2, CHAF1A, CHAF1B, CHLSN, CHST11, CIMAP1C, CKS2, CLCN3, CLEC16A, CLEC3B, CLIC1, CLIP1, CLN8, CLPB, CLSTN3, CLTB, CLU, CMSS1, CMTR1, CNDP2, CNN1, CNTROB, COG1, COL13A1, COL16A1, COL25A1, COLEC12, COLGALT1, COPS8, COQ2, COX8A, CPEB4, CPED1, CPNE9, CRACR2A, CRB2, CREB3L2, CREB3L3, CRKL, CSNK1D, CSNK1G1, CSTF3, CTC1, CTDP1, CTNNB1, CTTNBP2NL, CUBN, CWC27, CXCL3, CXorf58, CYB5D2, CYCS, CYP19A1, CYRIB, CYYR1, DAB2, DAP, DAXX, DCTN2, DDIT3, DDX10, DDX19A, DDX21, DEDD, DENND2B, DENND5A, DEPDC4, DFFA, DGCR2, DHRS3, DIAPH1, DLGAP1, DMBX1, DNAH17, DNAJC16, DNAJC27, DOK1, DPH6, DPP6, DSCAM, DSG1, DUSP1, DUSP10, DUSP16, DUSP28, DUSP8, EAPP, EBF1, ECHDC3, EEF2, EEIG1, EFCAB14, EGFR, EHD1, EHF, EIF1, EIF2AK3, EIF3H, ELAPOR1, ELAVL1, ELL2, ELN, ELOVL5, ELP4, EMB, EMC3, EMP3, EN1, ENDOD1, ENPP6, ENSA, ENTPD8, EPAS1, EPB41, EPHA2, ERF, ERGIC1, ESS2, ESYT1, ESYT2, ETFB, ETV1, EVI5L, EXOC4, EXOSC9, F2R, FAAP20, FAH, FAM174A, FAM177A1, FAM53C, FAM76B, FAM89A, FAT2, FBLN2, FBXL18, FBXL20, FBXO21, FBXO34, FBXO42, FBXO48, FBXW2, FBXW8, FCRLB, FEZ1, FEZ2, FGFRL1, FHIT, FNDC3B, FOSB, FOSL2, FOXO3, FREM3, FRMD4A, FRMD5, FRMD8, FSCB, FSCN1, FSTL4, FZD3, GALNT12, GALNT5, GALNT7, GALNT9, GATA2, GBA1, GCC1, GDPD1, GEMIN8, GHITM, GIP, GLYCTK, GMDS, GMPR, GNA12, GNAL, GNB1, GNB2, GNG12, GNL1, GOLM2, GOLPH3, GOT1, GPC6, GPR137C, GPR139, GPR3, GRK3, GRK5, GSDMC, GSE1, GSN, GUK1, GZF1, H4C1, H4C8, HAUS5, HCFC1, HDAC10, HDAC4, HECA, HES4, HEXIM1, HGSNAT, HINT3, HIPK2, HNRNPLL, HOMER1, HOXB1, HOXC10, HPS5, HSPG2, HTRA3, HYAL2, IBA57, ICAM2, ID1, ID4, IER2, IER5, IFITM3, IFNAR2, IFT20, IFT57, IGFL2, IGSF9B, IL1R2, ILDR2, ILRUN, IMMP2L, IMPDH2, ING3, ING4, INO80C, INPP5A, INSIG1, INTS6L, IQCN, IQGAP3, IRAK2, IRF2BPL, IRX5, ISCU, ISG20, ISL2, ITPR1, ITPR2, JAK1, JOSD1, JUN, JUND, KAT6A, KATNB1, KCNC4, KCNH2, KCNK9, KCNQ1, KCTD20, KCTD21, KDM8, KDR, KEL, KICS2, KIF1B, KIF2A, KIF9, KLC1, KLF10, KLF11, KLF3, KLF6, KLHDC4, KLHL12, KLHL38, KLK2, KLK3, KLK9, KMT2E, KMT5C, KNL1, KRABD3, KRT8, KSR1, LAMC3, LAP3, LAPTM4B, LARS1, LCA5, LDAH, LDLRAD3, LETM2, LGALS3, LGALS8, LHFPL3, LHPP, LHX5, LHX9, LIAS, LILRB5, LIPC, LIPE, LMCD1, LMNA, LMO2, LMOD1, LMTK1, LONRF2, LRFN3, LRIF1, LRRC23, LSM3, LSS, LTBP1, LTBP4, LTN1, LUZP1, LYSMD2, MACF1, MAFF, MAGI1, MAGOHB, MAML2, MAP1B, MAP2K5, MAP3K14, MAP7D1, MAPK6, MAPKAPK5, MARS2, MASTL, MBIP, MBNL2, MBP, MCCC1, MCFD2, MCHR1, MDM4, MECR, MEF2A, MELTF, MERTK, METTL22, MGAT5B, MICAL3, MICALL2, MIDN, MKI67, MLF1, MLXIP, MMAB, MMP26, MOG, MORN3, MOSPD3, MPV17, MRGPRX2, MRPL4, MRPL48, MRPS15, MRPS22, MRPS30, MRTFA, MSI2, MTHFSD, MTMR11, MTMR4, MTURN, MUC8, MXD1, MXI1, MYBL2, MYH14, MYL6, MYLK2, MYO18A, MYO1D, MYO1E, MYOM1, MYRFL, MYT1L, N4BP1, NACA2, NANOS3, NAPSA, NARS2, NAT10, NBEAL1, NCF2, NCOA7, NDFIP1, NEB, NECTIN4, NEK1, NEK2, NELFA, NEMF, NF1, NFIC, NIPAL2, NKAIN1, NLGN3, NLRP2, NOAZFP, NOLC1, NOTCH4, NPAS4, NPRL3, NR0B1, NRBF2, NRP1, NSMCE2, NSUN4, NUBP1, NUBPL, NUCKS1, NUDT18, NUDT3, NUP133, NUP210, NUP214, NXNL2, OAT, OCIAD1, OLFML2B, OPA3, OPN1SW, OR1M1, OR4C46, ORC2, OSBPL6, OSBPL9, OSM, OSR1, OXSR1, P2RY2, P4HB, PABIR3, PACRG, PACRGL, PAK1, PAK6, PARP2, PC, PCBP1, PCCA, PCDH1, PCED1A, PDE4A, PDE7A, PEF1, PEX11G, PEX26, PEX6, PFAS, PFDN1, PFKP, PGRMC2, PHACTR2, PHACTR4, PHF8, PI4KA, PI4KB, PILRB, PITPNM3, PKNOX1, PLA2G1B, PLCD3, PLCL2, PLEKHG1, PLEKHH3, PLK4, PLVAP, PLXNA2, PMEPA1, PMF1, PNPLA4, PODXL, POFUT1, POGLUT3, POLG2, POLK, POLR3GL, POT1, POU2F1, PPA1, PPCDC, PPDPFL, PPFIA3, PPIL2, PPM1A, PPM1D, PPM1F, PPP1R10, PPP1R14C, PPP1R15A, PPP1R2, PPP2CA, PPP2R2D, PPP2R5A, PPP2R5B, PRC1, PRCD, PRELID3A, PRKACB, PRKAR1B, PRKAR2B, PRKCA, PRKCZ, PRKN, PROC, PRR7, PRRC2A, PRX, PSAP, PSMD3, PSTK, PTGES, PTGS1, PTH1R, PTPN3, PTPRH, PTPRN2, PTPRS, PTTG1IP, PUM3, PURB, PYCR1, PYGB, QKI, R3HDM2, RAB11FIP1, RAB18, RAB27A, RAB30, RABGEF1, RAD23A, RAI1, RALA, RANBP3L, RAPGEF5, RASGEF1B, RASSF1, RASSF3, RBKS, RBM14, RBM42, RDH13, RELN, RERE, RET, REV3L, RFC1, RFX1, RFX2, RHBDF1, RHOU, RIC8B, RIMBP2, RIPK4, RND2, RND3, RNF130, RNF139, RNF216, RNF217, RNF4, RNF44, RNF7, RNFT2, RNGTT, RNPS1, ROCK1, ROPN1L, RPL14, RPL24, RPL38, RPLP2, RPP14, RPS11, RPS26, RPS6KB1, RPS6KC1, RRAGC, RRP1, RSPO4, RTN4, RUNX2, RYR1, SAMD4A, SARAF, SCAF1, SCGB1C1, SCN10A, SCNN1A, SCYL3, SDC3, SDCBP2, SEC14L1, SELPLG, SEMA5A, SENP2, SEPTIN6, SEPTIN9, SERPINE1, SEZ6L, SF1, SFMBT2, SFRP2, SFXN1, SGMS1, SH3BP4, SH3GL1, SH3GLB2, SHANK1, SHANK2, SHISA5, SHLD1, SIAH2, SIGLEC6, SIGLEC7, SIPA1L3, SIRT7, SKIL, SLC17A7, SLC1A4, SLC24A2, SLC25A25, SLC25A36, SLC25A37, SLC25A45, SLC27A1, SLC28A1, SLC29A1, SLC29A4, SLC30A9, SLC35F5, SLC38A2, SLC3A1, SLC43A3, SLC45A4, SLC5A11, SLFN12, SLIT1, SMAD3, SMAD4, SMAD6, SMARCAD1, SNAI2, SNAPC5, SND1, SNIP1, SNTG2, SNX16, SNX29, SNX5, SON, SOST, SOX8, SP1, SP6, SPACDR, SPAG4, SPATA2L, SPDEF, SPI1, SPMIP3, SPOCK1, SPRED2, SREBF1, SSBP3, SSR1, SSUH2, ST6GALNAC1, ST7, STARD5, STAT5B, STAT6, STEEP1, STIM1, STK38L, STK40, STMN1, STRA8, STX12, STX2, STXBP3, STXBP5, SUGCT, SULT2B1, SULT4A1, SUMF1, SUN1, SUPT3H, SV2C, SYAP1, SYN1, SYNGR3, SYT10, SYT11, SYT3, TAC3, TAF10, TAF11, TAF4, TAGLN2, TANK, TAOK3, TAS2R60, TBC1D14, TBC1D16, TBC1D19, TBC1D22A, TBL1X, TBL1XR1, TBX19, TCERG1L, TCF15, TCIRG1, TCN1, TEAD1, TERF2, TEX14, TEX15, TEX44, TFCP2, TGFBR3, THADA, THBS2, THNSL1, TIMCC, TIMM44, TIPE1, TIPRL, TK2, TLE2, TLE6, TM2D3, TM9SF4, TMCC2, TMEM128, TMEM132B, TMEM18, TMEM181, TMEM198, TMEM39A, TMEM44, TMEM9, TMF1, TMPRSS9, TMSB4X, TNFAIP3, TNFRSF10B, TNFRSF1B, TNFRSF8, TNFRSF9, TNK2, TNNI1, TNPO1, TNS2, TOM1L2, TOX, TP53BP1, TPD52L1, TRA, TRAK1, TRAM1, TRAM2, TRAPPC10, TRARG1, TRIB1, TRIM56, TRIM63, TRIM69, TRIO, TRIP6, TRMO, TRMT10A, TRNT1, TRPS1, TSHR, TSPAN31, TSPEAR, TTC1, TTC39A, TTC7B, TTK, TUBB2A, TUBB6, TXNL1, UBA52, UBALD1, UBAP1, UBE2H, UBE4A, UBQLN1, UBR4, UBXN11, UBXN4, UCKL1, UGGT2, UMPS, UNC13A, UNC45B, UPB1, USP22, USP36, USP48, USP6NL, USP9X, VASP, VAV3, VDAC1, VDR, VEGFA, VIM, VPS35L, VPS37B, WARS2, WDR18, WDR45, WEE1, WEE2, WHRN, WSB1, WWC3, XCR1, XPNPEP3, XRCC2, XXYLT1, YPEL2, YTHDC2, YWHAZ, ZBTB21, ZBTB37, ZBTB38, ZBTB5, ZC3H4, ZCCHC7, ZDHHC14, ZDHHC17, ZDHHC7, ZFAND2B, ZFAND3, ZFP36, ZFPM2, ZFYVE27, ZKSCAN1, ZMIZ1, ZMYM4, ZNF121, ZNF165, ZNF182, ZNF184, ZNF195, ZNF266, ZNF267, ZNF300, ZNF335, ZNF34, ZNF423, ZNF426, ZNF438, ZNF460, ZNF483, ZNF543, ZNF547, ZNF548, ZNF555, ZNF561, ZNF562, ZNF572, ZNF576, ZNF593, ZNF608, ZNF655, ZNF683, ZNF687, ZNF76, ZNF77, ZNF839, ZNF846, ZRANB1, ZSCAN5A

Column: pone.0032262.s003.xls-overlapped_genes-CD28
Caption: The list of target genes in the three cell lines and their shared function shown in Figure S2 are provided in the supplemental file. (XLS)  Click here for additional data file
Genes (114): AFF2, ALYREF, ARAF, ARHGDIB, BAK1, BCL2, BHLHE40, BRCA2, BUB1B, C1D, CCNF, CD2BP2, CD44, CDC42, CDH1, CKS2, CRCP, CSNK2A1, CST3, CTSB, CTSC, CXCR4, DAD1, DAG1, DFFA, DGCR6, DLG4, DNAJC3, DVL2, ERBB3, EYA2, FAF1, FAS, FGF14, FLT3, FXN, GMNN, GNAT3, GRID1, GRIN1, GSTP1, HHEX, HMGN1, IFNGR1, IGFBP6, IL11, IL7R, ILK, IRF1, ITGB7, JUN, JUND, KIF2B, KLF2, KLF3, LAMC1, MAP2K1, MAP2K3, MAPK14, MAPKAPK2, MCM5, MECP2, MNT, MRE11, MYL4, MYL6, NDP, NEFL, NR1H2, OSGIN2, OXTR, PDIA4, PIM1, PLAUR, POU2AF1, RAB20, RAB24, RAB2A, RAC1, RAD21, RAD23B, RAG1, RAPSN, RELA, RPS6KA1, RRAS, RXRA, RYK, S100A10, SATB1, SELPLG, SEMA4A, SEMA4D, SENP7, SERPINH1, SLC9A1, STAT6, TBL2, TGFB1, TGFBR1, THBS2, THRA, TLE3, TLE5, TMSB4X, TNFRSF12A, TNFRSF1B, TTF1, VAV2, VIM, YBX1, YWHAH, ZFP36, ZYX
